Paper: PMC11974958
Source: Rummagene, which extracts columns of genes from supplementary tables. Genes are given as human symbols even where the study used another organism, and not in the table's order.

Column: mbc-36-ar24-s004.xlsx-HumanNoKeratin-Description
Genes (103): AIFM1 AKAP8 AKAP8L ARFGEF2 ATAD3A BAG2 BAG6 CAD CALU CAPRIN1 CCT2 CCT3 CCT4 CCT5 CCT6A CCT7 CCT8 CDIPT CSE1L DCD DDX17 DDX21 EEF1A1 EEF2 EMD FANCD2 FANCI G3BP1 GCN1 GET4 HAX1 HK1 HNRNPH1 HNRNPM HSP90AA1 HSP90AB1 HSPA1A HSPA5 HSPA8 HSPA9 HSPD1 HUWE1 IPO13 JRK KLHL7 KNL1 KPNA5 KPNA6 KPNB1 LDHB LTN1 MAP1B NOP56 NUP153 NUP214 NUP50 PHGDH PIK3R1 PRKDC PRPF19 PSMC5 PSMD1 PSMD3 RACK1 RBFOX2 RPL12 RPL22 RPL27 RPL4 RPL7 RPL7A RPLP0 RPS3 RUVBL1 RUVBL2 SEC16A SEC61A1 SLC25A11 SLC25A3 SLC25A5 SMC1A SMC3 SON SPOP SUGT1 TCERG1 TCP1 TIMM50 TP73 TRIM28 TUBA1B TUBB TUBB3 TUBB4B UBAP2L UBB UBL4A UBR5 VIM WDR6 XPOT YTHDF2 ZNF507
